Source: Rummagene, which extracts columns of genes from supplementary tables. Genes are given as human symbols even where the study used another organism, and not in the table's order.

Genes (20): AIMP2, MOCS2, CYP2C8, RPS9, MT-CO3, SGMS1, PIP4K2B, KHSRP, PLA2G12A, LARGE1, AHCYL1, SMARCD3, PPP2R5D, ENTPD8, SLC27A2, MED7, ERO1A, NDST3, PGAM1, ENPP2
Column: IMO2-3-e70121-s002.xlsx-S3-Reactome_stored_metabolism-associated_genes_in_82_pathways_source_from_Zhang_et_al_2022_42

Genes (19): MBOAT7, COX20, CES1, NEU4, NCOA2, MED19, BPGM, CLPS, PSMA2, HADH, SLC25A32, OXCT1, ADA, RPS21, HGSNAT, FASN, ARSB, SFTPD, XRN2
Column: IMO2-3-e70121-s002.xlsx-S3-Table_3_43

Genes (19): GNPDA1, ARSH, RPL6, SLC27A5, CPT2, CYP11A1, TYRP1, GPCPD1, ENTPD4, CGB8, RPS7, NDST2, KCNS3, TTPA, PC, SCO2, NOTCH2, PTGR2, FOLR2
Column: IMO2-3-e70121-s002.xlsx-S3-Reactome_stored_metabolism-associated_genes_in_82_pathways_source_from_Zhang_et_al_2022_43

Genes (18): CHST14, QARS1, RPLP0, PLAAT1, SLC25A10, STARD7, AMN, RPL28, MBTPS1, PARP6, CBLIF, APOA2, GNB2, GNAT3, NUP155, HEXA, SLC27A2, ENTPD6
Column: IMO2-3-e70121-s002.xlsx-S3-Table_3_44

Genes (18): VAMP2, PPP2CA, TRMT6, SDC2, RPL19, OSBPL1A, CYB5A, CERS1, SLCO1A2, GNG12, MED8, PGP, PLA2G5, ENTPD7, GCHFR, RPL38, ADAMTS8, CYP1A1
Column: IMO2-3-e70121-s002.xlsx-S3-Reactome_stored_metabolism-associated_genes_in_82_pathways_source_from_Zhang_et_al_2022_44

Genes (18): CYP1A2, NNMT, CARM1, PFKFB4, UCKL1, INS, SLC5A6, GNS, ADCY5, POM121, CPTP, PSMD3, MED27, CSGALNACT2, RPL4, PLD2, FUS, NCOA1
Column: IMO2-3-e70121-s002.xlsx-S3-Table_3_45

Genes (17): CD320, LBR, HYAL1, ASPA, SLC44A2, GH1, TXNRD1, ACOX1, RPL15, RBP4, PAPOLA, GUSB, NUP62, CYP27A1, HADHA, NUDT7, GNG5
Column: IMO2-3-e70121-s002.xlsx-S3-Reactome_stored_metabolism-associated_genes_in_82_pathways_source_from_Zhang_et_al_2022_45

Genes (16): NUDT16, PDCD7, AKR1B1, THSD1, ADCY6, POM121C, PSMD11, PNPLA7, DPEP3, RPLP2, GC, LMBRD1, GLB1, GBE1, AOX1, MED11
Column: IMO2-3-e70121-s002.xlsx-S3-Table_3_46

Genes (16): SRD5A1, CSPG5, PNP, PUS7, RPS27, RPL34, GNG7, INPP5K, ADAMTS7, B3GNT2, PCTP, FABP1, CPNE3, SLC37A4, IDH1, MMADHC
Column: IMO2-3-e70121-s002.xlsx-S3-Reactome_stored_metabolism-associated_genes_in_82_pathways_source_from_Zhang_et_al_2022_46

Genes (15): ALDOB, HAS2, CYP39A1, MED30, AADAT, PARP9, CYP4B1, PSME1, CTRB1, SEPHS2, TALDO1, APRT, ABCC5, LPIN3, DDHD2
Column: IMO2-3-e70121-s002.xlsx-S3-Table_3_47

Genes (15): OSGEP, EBP, HS6ST2, ABCA1, HSD17B2, PARP16, DPM2, SLC27A3, NT5M, TPTE2, CTRB2, SLC25A12, SEPSECS, PSTK, KCNG2
Column: IMO2-3-e70121-s002.xlsx-S3-Reactome_stored_metabolism-associated_genes_in_82_pathways_source_from_Zhang_et_al_2022_47

Genes (15): ACOX3, PDHX, HNRNPC, PEX11A, PEMT, NSDHL, RPS17, FASN, PPCDC, SDC1, SCD5, AKAP5, GPX1, TPMT, CHST11
Column: IMO2-3-e70121-s002.xlsx-S3-Table_3_48

Genes (15): ADIPOQ, NME1, MTMR2, CBR4, RPL35A, FDX1, GEMIN2, DSEL, BTD, RPS13, GALE, STAR, PRKG2, ANGPTL4, PIK3C2B
Column: IMO2-3-e70121-s002.xlsx-S3-Reactome_stored_metabolism-associated_genes_in_82_pathways_source_from_Zhang_et_al_2022_48

Genes (15): HPSE2, PSMD9, NUP50, ADSL, PLCB1, IDI2, PLAAT4, SLC2A1, CYP7A1, MMAB, THBS1, RPS27L, HSD17B14, MMUT, SLC23A1
Column: IMO2-3-e70121-s002.xlsx-S3-Table_3_49

Genes (15): ADRA2C, AKT1, DAO, GPHN, PTGES2, B4GALT2, SIN3A, AAAS, CYP19A1, PLAAT2, CYP17A1, HPSE, NME2, RPS23, ACHE
Column: IMO2-3-e70121-s002.xlsx-S3-Reactome_stored_metabolism-associated_genes_in_82_pathways_source_from_Zhang_et_al_2022_49

Genes (15): PTGES, HSPG2, SLC6A12, GNG2, HSD17B12, PGS1, PSMD5, SBF2, NADSYN1, NUDT18, KHK, NPAS2, SECISBP2, AKR1A1, CSPG4
Column: IMO2-3-e70121-s002.xlsx-S3-Table_3_50

Genes (14): B4GALT6, ALDH1L1, TM7SF2, CEPT1, LPCAT2, HDAC3, SLC22A13, RPL14, CYP1B1, KCNJ11, SERINC1, B4GAT1, NUP188, HSD17B12
Column: IMO2-3-e70121-s002.xlsx-S3-Reactome_stored_metabolism-associated_genes_in_82_pathways_source_from_Zhang_et_al_2022_50

Genes (14): CRLS1, RPS12, RPS18, SEC24D, CHST2, IARS1, FADS1, ADAMTS14, PPP1R3C, ARNT2, MMUT, ARF3, PRKAR1B, PARP14
Column: IMO2-3-e70121-s002.xlsx-S3-Table_3_51

Genes (14): SPTLC1, ESRRA, GPC3, CDC5L, AKR1C2, AGXT2, PC, LPIN1, GOT1, THRSP, RPS26, CACNA1E, IDH1, CHST1
Column: IMO2-3-e70121-s002.xlsx-S3-Reactome_stored_metabolism-associated_genes_in_82_pathways_source_from_Zhang_et_al_2022_51

Genes (14): LRP12, LUM, NMNAT1, RPL37A, PSMD8, SAR1B, RARS1, PNPLA8, NUP43, MMAA, CERS4, AGPAT1, B3GALT6, MED16
Column: IMO2-3-e70121-s002.xlsx-S3-Table_3_52

Genes (14): B3GNT4, KERA, HGD, B4GALT4, VAMP2, NAPRT, RPL12, SLC44A5, SLC19A1, GGPS1, PITPNM2, ACSL1, CHD9, HNRNPM
Column: IMO2-3-e70121-s002.xlsx-S3-Reactome_stored_metabolism-associated_genes_in_82_pathways_source_from_Zhang_et_al_2022_52

Genes (14): LSS, MMAB, RPL24, SELENOI, RPS4X, GNG10, PCCA, OLAH, TBL1XR1, FMOD, OSBPL8, POLR2E, PDSS1, GPC5
Column: IMO2-3-e70121-s002.xlsx-S3-Table_3_53

Genes (14): PSMD14, CYP11A1, FDPS, INS, PITPNM3, SF3A1, SHMT1, HADHB, MED14, RPL23A, B3GNT3, HS3ST2, GSTO1, ACOXL
Column: IMO2-3-e70121-s002.xlsx-S3-Reactome_stored_metabolism-associated_genes_in_82_pathways_source_from_Zhang_et_al_2022_53

Genes (14): PTGS1, ACACA, CHST3, CYP2U1, MED12, SNRPD3, MTHFR, CHST13, CYP11B1, RPS15, GPAT3, AASDHPPT, ADAMTS17, TXNRD1
Column: IMO2-3-e70121-s002.xlsx-S3-Table_3_54

Genes (14): SP1, SGSH, DBI, MARCKS, PARP10, PTS, CRAT, PES1, PAPSS2, FDXR, PIK3C2G, PFKFB2, PMM2, GLS
Column: IMO2-3-e70121-s002.xlsx-S3-Reactome_stored_metabolism-associated_genes_in_82_pathways_source_from_Zhang_et_al_2022_54

Genes (13): ACOT7, ETNK1, TPO, CPT2, PMVK, RPL10A, DHFR2, TFIP11, ADAMTS18, CHST15, RXRA, CHPF, MMAA
Column: IMO2-3-e70121-s002.xlsx-S3-Table_3_55

Genes (13): ODC1, ALB, MTMR6, SNU13, CYP8B1, PRXL2B, SDC4, GALNS, RPL39, EXT1, PPARA, PARP8, SCD
Column: IMO2-3-e70121-s002.xlsx-S3-Reactome_stored_metabolism-associated_genes_in_82_pathways_source_from_Zhang_et_al_2022_55

Genes (13): STARD4, BGN, POLR2F, CBR1, SLC25A12, HSD3B7, PCK1, SHMT2, RPS29, G6PC3, NADK2, PCTP, CYP4A11
Column: IMO2-3-e70121-s002.xlsx-S3-Table_3_56

Genes (13): SLC35B3, ADAMTS10, TECR, DARS1, PIK3R5, RNLS, UBA52, PANK1, MTF1, RTCB, MVD, HS3ST4, THEM4
Column: IMO2-3-e70121-s002.xlsx-S3-Reactome_stored_metabolism-associated_genes_in_82_pathways_source_from_Zhang_et_al_2022_56

Genes (13): POLDIP3, GPC6, HSPG2, NUP153, ENPP3, RPL41, ACOX1, KYNU, SLC44A3, TCN2, MED15, NCOR2, CYP7A1
Column: IMO2-3-e70121-s002.xlsx-S3-Table_3_57

Genes (13): THOC5, ADAMTSL4, ACOX2, RPS28, PI4KB, CHST6, NMNAT2, SLC52A2, TXNRD1, ALOX15, GOT2, RPL22, GGT5
Column: IMO2-3-e70121-s002.xlsx-S3-Reactome_stored_metabolism-associated_genes_in_82_pathways_source_from_Zhang_et_al_2022_57

Genes (13): HS6ST3, RPS27A, HS3ST3B1, APOBEC3H, CYP4A22, SRM, LRP8, PIP5K1A, FASN, NCOA6, TPK1, GGT1, RPL36A
Column: IMO2-3-e70121-s002.xlsx-S3-Table_3_58

Genes (13): THSD7B, ARF1, ACOT11, INMT, CTH, ENPP1, PANK4, HYAL3, RPL3, NUP85, SLC25A1, SERPINA6, SREBF2
Column: IMO2-3-e70121-s002.xlsx-S3-Reactome_stored_metabolism-associated_genes_in_82_pathways_source_from_Zhang_et_al_2022_58

Genes (13): RXRB, ZMAT5, MUC4, FABP6, PRSS1, RPL17, AGMAT, APOA2, PLA2G3, CHP1, MBOAT2, PRKAA2, ST3GAL3
Column: IMO2-3-e70121-s002.xlsx-S3-Table_3_59

Genes (13): UGT1A9, ADAMTS16, ELOVL6, PHF5A, AGRN, CYP2D6, RPS4Y2, MTR, NUP214, NAXD, HLCS, MAPKAPK2, ETNK2
Column: IMO2-3-e70121-s002.xlsx-S3-Reactome_stored_metabolism-associated_genes_in_82_pathways_source_from_Zhang_et_al_2022_59

Genes (11): PRELP, TRMU, OMD, DHFR, PLEKHA6, HPGDS, SBF1, ADAMTS19, STARD5, KMO, PDXK
Column: IMO2-3-e70121-s002.xlsx-S3-Table_3_60

Genes (11): PRMT5, IDUA, RPS25, CHSY3, MMUT, RAB5A, HPGD, CYP7B1, NFS1, CHKB, FLAD1
Column: IMO2-3-e70121-s002.xlsx-S3-Reactome_stored_metabolism-associated_genes_in_82_pathways_source_from_Zhang_et_al_2022_60

Genes (11): SLC5A8, GPC3, ELOVL7, NCAN, CTRC, OSBPL10, PSMC6, DHCR7, MCAT, PAPSS2, ARG1
Column: IMO2-3-e70121-s002.xlsx-S3-Table_3_61

Genes (11): DLST, PLA1A, SDC3, THTPA, NOTCH1, PSMA3, ARSA, ARV1, GPC2, PGLS, ACSL6
Column: IMO2-3-e70121-s002.xlsx-S3-Reactome_stored_metabolism-associated_genes_in_82_pathways_source_from_Zhang_et_al_2022_61

Genes (11): ACACA, CYP17A1, NAXE, FUT5, SNW1, TSPO, MID1IP1, PIK3R1, HEXA, ALDH6A1, STARD6
Column: IMO2-3-e70121-s002.xlsx-S3-Table_3_62

Genes (10): B3GAT3, SRSF5, GOT1, FAAH2, MTMR3, HS3ST5, TNFAIP8, MTHFD2L, HSD11B2, FBP2
Column: IMO2-3-e70121-s002.xlsx-S3-Reactome_stored_metabolism-associated_genes_in_82_pathways_source_from_Zhang_et_al_2022_62

Genes (9): PLB1, CYP2C19, AWAT2, UBC, PNPLA5, SEC24C, SLC35D2, PSMC1, SLC25A2
Column: IMO2-3-e70121-s002.xlsx-S3-Table_3_63

Genes (9): NMNAT3, MIGA2, G6PC1, PNPLA3, PSMB5, LIAS, CHD9, HACD1, MAT1A
Column: IMO2-3-e70121-s002.xlsx-S3-Reactome_stored_metabolism-associated_genes_in_82_pathways_source_from_Zhang_et_al_2022_63

Genes (9): CHSY1, SLC25A17, ACSF2, RPL21, MOCS2, TBL1XR1, EXT2, PABPN1, INPP5E
Column: IMO2-3-e70121-s002.xlsx-S3-Table_3_64

Genes (9): DPEP2, NUP210, ADAMTS12, RPL5, CYP11B2, MTMR12, PRORP, EP300, PDSS2
Column: IMO2-3-e70121-s002.xlsx-S3-Reactome_stored_metabolism-associated_genes_in_82_pathways_source_from_Zhang_et_al_2022_64

Genes (9): PIP4K2A, MMAA, ACAA2, CERK, SARDH, CYP8B1, NOS3, BCAN, PSMA6
Column: IMO2-3-e70121-s002.xlsx-S3-Table_3_65

Genes (9): RPIA, DBH, GPX4, SLC25A32, PSME2, ABHD4, GPD1L, SP1, LYVE1
Column: IMO2-3-e70121-s002.xlsx-S3-Reactome_stored_metabolism-associated_genes_in_82_pathways_source_from_Zhang_et_al_2022_65

Genes (9): NUS1, SLC37A2, AMD1, ECI1, CYP2R1, DDHD1, FOLR2, CSTF1, PLA2R1
Column: IMO2-3-e70121-s002.xlsx-S3-Table_3_66

Genes (9): GNS, AMN, LPCAT1, RAE1, MTRR, SPTLC2, ACOX2, ADAMTS1, RXRA
Column: IMO2-3-e70121-s002.xlsx-S3-Reactome_stored_metabolism-associated_genes_in_82_pathways_source_from_Zhang_et_al_2022_66

Genes (9): CHST5, GDPD1, LGMN, PRPF6, ADAMTS5, INSIG1, RPS10, PPT2, CYB5A
Column: IMO2-3-e70121-s002.xlsx-S3-Table_3_67

Genes (9): SLC10A1, FASN, GNMT, PSMA7, PPARA, AGPAT5, STAB2, CYP2U1, NNMT
Column: IMO2-3-e70121-s002.xlsx-S3-Reactome_stored_metabolism-associated_genes_in_82_pathways_source_from_Zhang_et_al_2022_67

Genes (9): SLC26A2, AKR1C1, CPNE6, ELOVL6, COQ7, EEF1E1, PI4K2A, CRNKL1, CHST12
Column: IMO2-3-e70121-s002.xlsx-S3-Table_3_68

Genes (9): NUP42, SUMO2, PTDSS1, ADAMTS3, NOP56, GOT2, SEC23A, VKORC1, CYP4F11
Column: IMO2-3-e70121-s002.xlsx-S3-Reactome_stored_metabolism-associated_genes_in_82_pathways_source_from_Zhang_et_al_2022_68

Genes (9): ABHD3, CD320, TRIB3, RNMT, HS6ST1, ADAMTSL3, CYP4F22, MTF1, RPL23
Column: IMO2-3-e70121-s002.xlsx-S3-Table_3_69

Genes (9): PSMF1, ACOT12, AKR1C3, LMBRD1, GDPD5, CSNK2A1, RIOK3, ALDOB, SLC34A2
Column: IMO2-3-e70121-s002.xlsx-S3-Reactome_stored_metabolism-associated_genes_in_82_pathways_source_from_Zhang_et_al_2022_69

Genes (9): GPAT4, ACAN, ACSM6, PSMB2, HSD17B11, MMADHC, CDS2, PPP2R1B, CSTF2
Column: IMO2-3-e70121-s002.xlsx-S3-Table_3_70

Genes (9): PCCA, ACOT8, ADAMTS4, CTRB1, PLA2G2F, CYP21A2, KHK, PSMD10, ASL
Column: IMO2-3-e70121-s002.xlsx-S3-Reactome_stored_metabolism-associated_genes_in_82_pathways_source_from_Zhang_et_al_2022_70

Genes (9): ECHS1, ALG8, GLCE, SYNJ1, GPX2, CTRB2, AKR1C4, LUZP4, VAPA
Column: IMO2-3-e70121-s002.xlsx-S3-Table_3_71

Genes (9): LPIN2, PQBP1, SEM1, SDC2, HLCS, NCOA6, ACBD7, PLA2G4D, NDST4
Column: IMO2-3-e70121-s002.xlsx-S3-Reactome_stored_metabolism-associated_genes_in_82_pathways_source_from_Zhang_et_al_2022_71

Genes (9): STS, NUP54, SREBF2, FASN, MPST, AGPAT3, NUP93, SPON2, ACSF3
Column: IMO2-3-e70121-s002.xlsx-S3-Table_3_72

Genes (9): POLR2C, GNE, PAPSS1, BTD, ACOT4, TST, TBL1X, HSD3B1, PCYT1A
Column: IMO2-3-e70121-s002.xlsx-S3-Reactome_stored_metabolism-associated_genes_in_82_pathways_source_from_Zhang_et_al_2022_72

Genes (9): SLC23A1, HSD3B2, LUM, IVD, ABCD1, ACP6, PSMD7, ADAMTS13, SLC25A20
Column: IMO2-3-e70121-s002.xlsx-S3-Table_3_73

Genes (9): PSMA1, BMX, TIPE2, GSPT1, GPHN, ALOXE3, KERA, PLPP6, CYP11B1
Column: IMO2-3-e70121-s002.xlsx-S3-Reactome_stored_metabolism-associated_genes_in_82_pathways_source_from_Zhang_et_al_2022_73

Genes (9): NUP58, ALPI, BBOX1, AKR1B15, FDXR, NADSYN1, MTMR8, ALOX12B, POP1
Column: IMO2-3-e70121-s002.xlsx-S3-Table_3_74

Genes (8): ERI1, SORD, ALOX15B, AMACR, TPH1, CDS1, SDC3, SLC22A13
Column: IMO2-3-e70121-s002.xlsx-S3-Reactome_stored_metabolism-associated_genes_in_82_pathways_source_from_Zhang_et_al_2022_74

Genes (9): PTPN13, PCYT1B, HNRNPL, CDO1, MAN2C1, ADAMTS9, CYP8B1, FDX2, COQ2
Column: IMO2-3-e70121-s002.xlsx-S3-Table_3_75

Genes (9): GLA, GALNS, ACBD4, PARP14, AANAT, ACACA, MTMR14, SNRNP70, GYG1
Column: IMO2-3-e70121-s002.xlsx-S3-Reactome_stored_metabolism-associated_genes_in_82_pathways_source_from_Zhang_et_al_2022_75

Genes (9): ERCC2, GDPD3, PC, ACOT1, SRD5A2, RFT1, G6PC3, PLB1, RPS4Y1
Column: IMO2-3-e70121-s002.xlsx-S3-Table_3_76

Genes (8): CYP4F2, SF3A2, SBSPON, PFKL, VAC14, GAMT, NMNAT1, LIPH
Column: IMO2-3-e70121-s002.xlsx-S3-Reactome_stored_metabolism-associated_genes_in_82_pathways_source_from_Zhang_et_al_2022_76

Genes (8): RXRA, ETNPPL, HGSNAT, PGD, SAT1, SLC19A1, SMPD3, TRMT1
Column: IMO2-3-e70121-s002.xlsx-S3-Table_3_77

Genes (8): ADAMTS15, RPL36, ENPP6, CYP4F8, POP4, HSPG2, PLA2G15, PCCA
Column: IMO2-3-e70121-s002.xlsx-S3-Reactome_stored_metabolism-associated_genes_in_82_pathways_source_from_Zhang_et_al_2022_77

Genes (8): FA2H, AMN, RPS16, ASS1, LPL, PRKACB, INPPL1, CYP4F3
Column: IMO2-3-e70121-s002.xlsx-S3-Table_3_78

Genes (8): PIP4P1, SLC6A8, CYP4A11, MLYCD, PNLIP, PKLR, FBL, CD320
Column: IMO2-3-e70121-s002.xlsx-S3-Reactome_stored_metabolism-associated_genes_in_82_pathways_source_from_Zhang_et_al_2022_78

Genes (8): RPS27A, SHMT1, PLD4, ABCA3, ABCC1, HACD4, IDO1, POLR2I
Column: IMO2-3-e70121-s002.xlsx-S3-Table_3_79

Genes (8): LMBRD1, UBE2I, MTHFR, AKR1C3, PSME3, HNRNPUL1, SLC26A1, PIP4K2C
Column: IMO2-3-e70121-s002.xlsx-S3-Reactome_stored_metabolism-associated_genes_in_82_pathways_source_from_Zhang_et_al_2022_79

Genes (8): MDH2, MTMR10, MGAT2, CDIPT, PARP10, THEM5, RPL27, RPS19
Column: IMO2-3-e70121-s002.xlsx-S3-Table_3_80

Genes (8): MMADHC, ACSL5, GPD1, PPP2R1A, DHFR2, CHST7, ACSBG1, CKMT2
Column: IMO2-3-e70121-s002.xlsx-S3-Reactome_stored_metabolism-associated_genes_in_82_pathways_source_from_Zhang_et_al_2022_80

Genes (8): DECR1, PLAAT5, SFTPC, SLC22A5, GPC5, PDHA1, PRPF31, PRPS1
Column: IMO2-3-e70121-s002.xlsx-S3-Table_3_81

Genes (8): RPL18A, GPC3, MCCC2, SFTPB, RAB4A, SQLE, ELOVL2, CYP8B1
Column: IMO2-3-e70121-s002.xlsx-S3-Reactome_stored_metabolism-associated_genes_in_82_pathways_source_from_Zhang_et_al_2022_81

Genes (8): SLC6A11, CHST14, SHMT2, CSGALNACT1, MTMR9, MFSD2A, DDX49, ECI2
Column: IMO2-3-e70121-s002.xlsx-S3-Table_3_82

Genes (8): SUGP1, PLA2G4F, SCLY, ASAH1, AWAT1, SDC2, GPC6, TKFC
Column: IMO2-3-e70121-s002.xlsx-S3-Reactome_stored_metabolism-associated_genes_in_82_pathways_source_from_Zhang_et_al_2022_82

Genes (8): MUC15, B3GAT3, CPT1B, SMG9, EEFSEC, LHB, RNLS, INPP5D
Column: IMO2-3-e70121-s002.xlsx-S3-Table_3_83

Genes (8): ALDOA, HSPB1, PLEKHA2, DCXR, MED25, TCN2, DDC, ACOT6
Column: IMO2-3-e70121-s002.xlsx-S3-Reactome_stored_metabolism-associated_genes_in_82_pathways_source_from_Zhang_et_al_2022_83

Genes (8): MED26, SLC52A2, RIDA, AGPAT2, TECRL, BTD, BUD31, UBC
Column: IMO2-3-e70121-s002.xlsx-S3-Table_3_84

Genes (8): PLD3, MUC17, AKR1C1, PLA2G1B, HACD2, EXT2, RBM28, SERINC3
Column: IMO2-3-e70121-s002.xlsx-S3-Reactome_stored_metabolism-associated_genes_in_82_pathways_source_from_Zhang_et_al_2022_84

Genes (8): DMGDH, PIAS4, LTC4S, LSM5, MTM1, G6PC2, AGRN, MUC3A
Column: IMO2-3-e70121-s002.xlsx-S3-Table_3_85

Genes (8): AKR1C3, PFKM, BHMT2, PSMA2, GUSB, PIK3CD, PRKD2, NUDT19
Column: IMO2-3-e70121-s002.xlsx-S3-Reactome_stored_metabolism-associated_genes_in_82_pathways_source_from_Zhang_et_al_2022_85

Genes (8): LARS1, ELAVL2, PLIN3, PTEN, GLB1, ACBD6, TPK1, RANBP2
Column: IMO2-3-e70121-s002.xlsx-S3-Table_3_86

Genes (8): GPX1, RPIA, MBOAT1, VKORC1L1, EXOSC3, TSHB, UBB, SULT2A1
Column: IMO2-3-e70121-s002.xlsx-S3-Reactome_stored_metabolism-associated_genes_in_82_pathways_source_from_Zhang_et_al_2022_86

Genes (8): RPS15A, LCLAT1, TRDMT1, C1GALT1C1, PLA2G4C, HS2ST1, LRP10, ACAD11
Column: IMO2-3-e70121-s002.xlsx-S3-Table_3_87

Genes (8): HS3ST3A1, BCO2, AMACR, MUC7, PHOSPHO1, PLEKHA4, PSAT1, RPL28
Column: IMO2-3-e70121-s002.xlsx-S3-Reactome_stored_metabolism-associated_genes_in_82_pathways_source_from_Zhang_et_al_2022_87

Genes (8): SDS, GAA, PIK3R2, DECR2, CHST9, RPL19, ENPP1, PTDSS2
Column: IMO2-3-e70121-s002.xlsx-S3-Table_3_88

Genes (8): PIK3CG, PAH, LPCAT4, NUP205, CGA, AKR1B10, PSMD3, HTD2
Column: IMO2-3-e70121-s002.xlsx-S3-Reactome_stored_metabolism-associated_genes_in_82_pathways_source_from_Zhang_et_al_2022_88

Genes (8): CASC3, PON3, CYP4F22, GLS2, PLAAT3, ACACA, AKR1C4, SLC26A2
Column: IMO2-3-e70121-s002.xlsx-S3-Table_3_89

Genes (7): DPAGT1, PON2, RUFY1, FUT6, NUP88, CALM1, GLUL
Column: IMO2-3-e70121-s002.xlsx-S3-Reactome_stored_metabolism-associated_genes_in_82_pathways_source_from_Zhang_et_al_2022_89

Genes (7): HK1, ALG14, CAV1, EPRS1, APOM, PNPLA2, FTSJ3
Column: IMO2-3-e70121-s002.xlsx-S3-Table_3_90

Genes (7): MUCL1, UTP6, PSMB7, PRSS1, PHKG2, CPNE7, PLEKHA8
Column: IMO2-3-e70121-s002.xlsx-S3-Reactome_stored_metabolism-associated_genes_in_82_pathways_source_from_Zhang_et_al_2022_90

Genes (7): MOGAT3, B3GNT7, CYP7B1, GPC2, PLD6, DDX5, RPL35
Column: IMO2-3-e70121-s002.xlsx-S3-Table_3_91

Genes (7): PSMD11, NAXD, SEC13, ADAMTS20, GRHPR, TMEM86B, NRF1
Column: IMO2-3-e70121-s002.xlsx-S3-Reactome_stored_metabolism-associated_genes_in_82_pathways_source_from_Zhang_et_al_2022_91

Genes (7): DHFR, AHR, MIGA1, ST3GAL2, RPS6, DAG1, EFTUD2
Column: IMO2-3-e70121-s002.xlsx-S3-Table_3_92

Genes (7): RPL34, SQOR, CSPG4, PITPNB, PRKAG2, APOC2, SLC35B2
Column: IMO2-3-e70121-s002.xlsx-S3-Reactome_stored_metabolism-associated_genes_in_82_pathways_source_from_Zhang_et_al_2022_92

Genes (7): PTGR1, TIPE3, PC, GAR1, ACAN, RPLP1, NFS1
Column: IMO2-3-e70121-s002.xlsx-S3-Table_3_93

Genes (7): B4GALT5, SLC5A8, MUC13, DUOX1, DGAT2L6, PIP5K1B, DHX15
Column: IMO2-3-e70121-s002.xlsx-S3-Reactome_stored_metabolism-associated_genes_in_82_pathways_source_from_Zhang_et_al_2022_93

Genes (7): HSPA8, PTGDS, PFKFB1, KYAT3, THTPA, B4GAT1, PLA2G6
Column: IMO2-3-e70121-s002.xlsx-S3-Table_3_94

Genes (7): DGAT1, PHYH, ACACA, DBT, B4GALT3, PCCA, PUS3
Column: IMO2-3-e70121-s002.xlsx-S3-Reactome_stored_metabolism-associated_genes_in_82_pathways_source_from_Zhang_et_al_2022_94

Genes (7): ADPGK, DCPS, DOLK, CUBN, GPIHBP1, INPP5J, RPS24
Column: IMO2-3-e70121-s002.xlsx-S3-Table_3_95

Genes (6): HK2, TIPE1, PRPF19, PAPSS1, PLEKHA1, B3GALT6
Column: IMO2-3-e70121-s002.xlsx-S3-Reactome_stored_metabolism-associated_genes_in_82_pathways_source_from_Zhang_et_al_2022_95

Genes (6): SLC37A1, MUC20, TPH2, PCYT2, DDX6, ACBD5
Column: IMO2-3-e70121-s002.xlsx-S3-Table_3_96

Genes (6): MTMR4, TALDO1, PIP5K1C, RPS13, AMDHD1, G6PD
Column: IMO2-3-e70121-s002.xlsx-S3-Reactome_stored_metabolism-associated_genes_in_82_pathways_source_from_Zhang_et_al_2022_96

Genes (6): KPNB1, SDSL, ST6GALNAC6, GPAT2, NUP98, MAN1B1
Column: IMO2-3-e70121-s002.xlsx-S3-Table_3_97

Genes (6): MED13, GTF2H1, PLA2G4E, HK3, SUOX, ADAMTSL1
Column: IMO2-3-e70121-s002.xlsx-S3-Reactome_stored_metabolism-associated_genes_in_82_pathways_source_from_Zhang_et_al_2022_97

Genes (6): PLA2G2A, PSMD9, MPI, CSAD, HS3ST6, MED31
Column: IMO2-3-e70121-s002.xlsx-S3-Table_3_98

Genes (6): HSD17B1, SDC3, MAGOHB, DUOX2, PLA2G2E, OPLAH
Column: IMO2-3-e70121-s002.xlsx-S3-Reactome_stored_metabolism-associated_genes_in_82_pathways_source_from_Zhang_et_al_2022_98

Genes (6): ALOX12, HDC, B3GALT2, DPM3, LIPI, GTF2H3
Column: IMO2-3-e70121-s002.xlsx-S3-Table_3_99

Genes (6): GCSH, CYP11B2, NUP107, PIK3R4, AGL, ABCC3
Column: IMO2-3-e70121-s002.xlsx-S3-Reactome_stored_metabolism-associated_genes_in_82_pathways_source_from_Zhang_et_al_2022_99

Genes (6): DHRS7B, GPC5, CNOT2, RPL3L, INPP5F, NUP35
Column: IMO2-3-e70121-s002.xlsx-S3-Table_3_100

Genes (6): INPP4B, GNPDA2, KRR1, AGPAT1, MUC16, RPS2
Column: IMO2-3-e70121-s002.xlsx-S3-Reactome_stored_metabolism-associated_genes_in_82_pathways_source_from_Zhang_et_al_2022_100

Genes (6): GLB1L, SLC44A4, SGSH, PPARGC1A, PNMT, NOP2
Column: IMO2-3-e70121-s002.xlsx-S3-Table_3_101

Genes (6): EXT1, GYG1, SC5D, APOBEC1, CSNK2B, PSMB6
Column: IMO2-3-e70121-s002.xlsx-S3-Reactome_stored_metabolism-associated_genes_in_82_pathways_source_from_Zhang_et_al_2022_101

Genes (6): OSBP, BGN, RPS11, SRSF9, SACM1L, TKT
Column: IMO2-3-e70121-s002.xlsx-S3-Table_3_102

Genes (6): ALG12, CPNE1, NDST3, RNGTT, CPT1A, RPL13A
Column: IMO2-3-e70121-s002.xlsx-S3-Reactome_stored_metabolism-associated_genes_in_82_pathways_source_from_Zhang_et_al_2022_102

Genes (6): PGAM2, RPL11, MAPK14, STARD10, APOA5, GPC6
Column: IMO2-3-e70121-s002.xlsx-S3-Table_3_103

Genes (6): AZIN2, PISD, PTPMT1, PHKG1, CHST6, SRSF3
Column: IMO2-3-e70121-s002.xlsx-S3-Reactome_stored_metabolism-associated_genes_in_82_pathways_source_from_Zhang_et_al_2022_103

Genes (6): RPS12, PRKACG, RPS8, PI4KA, PITPNM1, NEU1
Column: IMO2-3-e70121-s002.xlsx-S3-Table_3_104

Genes (6): PLA2G4B, MUC6, ALDH1A1, PSMA5, CHKA, HBS1L
Column: IMO2-3-e70121-s002.xlsx-S3-Reactome_stored_metabolism-associated_genes_in_82_pathways_source_from_Zhang_et_al_2022_104

Genes (6): ALDH9A1, MVK, HGSNAT, MC2R, TPTE, BYSL
Column: IMO2-3-e70121-s002.xlsx-S3-Table_3_105

Genes (6): FBP1, OAZ3, THG1L, PIK3R6, PTGES3, SFTPA2
Column: IMO2-3-e70121-s002.xlsx-S3-Reactome_stored_metabolism-associated_genes_in_82_pathways_source_from_Zhang_et_al_2022_105

Genes (6): CYP27B1, PIP4K2B, CNOT6, TCN2, PGM2L1, PYCR2
Column: IMO2-3-e70121-s002.xlsx-S3-Table_3_106

Genes (5): MUC1, RPS27A, ACSS3, CRYL1, NUP155
Column: IMO2-3-e70121-s002.xlsx-S3-Reactome_stored_metabolism-associated_genes_in_82_pathways_source_from_Zhang_et_al_2022_106

Genes (5): LIPT1, ADAMTSL5, NDST2, LTA4H, PPP2CA
Column: IMO2-3-e70121-s002.xlsx-S3-Table_3_107

Genes (5): CYP2R1, ACAD10, PPWD1, GADL1, B4GALNT2
Column: IMO2-3-e70121-s002.xlsx-S3-Reactome_stored_metabolism-associated_genes_in_82_pathways_source_from_Zhang_et_al_2022_107

Genes (5): XRN1, THBS2, RPL32, LALBA, VDR
Column: IMO2-3-e70121-s002.xlsx-S3-Table_3_108

Genes (5): CHPT1, CYP26C1, GLYCTK, RPL24, AMT
Column: IMO2-3-e70121-s002.xlsx-S3-Reactome_stored_metabolism-associated_genes_in_82_pathways_source_from_Zhang_et_al_2022_108

Genes (5): ENOPH1, NCBP2, NHLRC1, CHST14, LPCAT3
Column: IMO2-3-e70121-s002.xlsx-S3-Table_3_109

Genes (5): RRP9, B3GLCT, RPS3A, SLCO1B3, PGM2
Column: IMO2-3-e70121-s002.xlsx-S3-Reactome_stored_metabolism-associated_genes_in_82_pathways_source_from_Zhang_et_al_2022_109

Genes (5): EIF4G1, PPARD, SDC2, THSD4, RPL37
Column: IMO2-3-e70121-s002.xlsx-S3-Table_3_110

Genes (5): DCXR, AGRN, NUCLEOLIN, BHMT, CCNC
Column: IMO2-3-e70121-s002.xlsx-S3-Reactome_stored_metabolism-associated_genes_in_82_pathways_source_from_Zhang_et_al_2022_110

Genes (5): PRELP, UGP2, MED23, PSPH, SF3B6
Column: IMO2-3-e70121-s002.xlsx-S3-Table_3_111

Genes (5): MAOA, CSGALNACT2, PSMD14, ACOT13, RPL10
Column: IMO2-3-e70121-s002.xlsx-S3-Reactome_stored_metabolism-associated_genes_in_82_pathways_source_from_Zhang_et_al_2022_111

Genes (5): HSD17B8, GLB1, AUH, ADAMTSL2, WDR75
Column: IMO2-3-e70121-s002.xlsx-S3-Reactome_stored_metabolism-associated_genes_in_82_pathways_source_from_Zhang_et_al_2022_112

Genes (5): SF3B1, FAM120B, RPL7A, CSF2RA, UBB
Column: IMO2-3-e70121-s002.xlsx-S3-Table_3_113

Genes (5): GLUD1, SRSF7, HMGCS1, B3GNT2, GFPT1
Column: IMO2-3-e70121-s002.xlsx-S3-Reactome_stored_metabolism-associated_genes_in_82_pathways_source_from_Zhang_et_al_2022_113

Genes (5): PAOX, CYP21A2, PNO1, PFKFB3, HMGCR
Column: IMO2-3-e70121-s002.xlsx-S3-Table_3_114

Genes (5): APIP, PGK2, THADA, PAPSS2, CERT1
Column: IMO2-3-e70121-s002.xlsx-S3-Reactome_stored_metabolism-associated_genes_in_82_pathways_source_from_Zhang_et_al_2022_114

Genes (5): NOTCH4, RPS3, RPL22, ARSB, HAS2
Column: IMO2-3-e70121-s002.xlsx-S3-Table_3_115

Genes (5): SEC24A, MUC21, HS6ST2, SRSF4, FAU
Column: IMO2-3-e70121-s002.xlsx-S3-Reactome_stored_metabolism-associated_genes_in_82_pathways_source_from_Zhang_et_al_2022_115

Genes (5): FUT3, WDR77, HNMT, EHHADH, MUC12
Column: IMO2-3-e70121-s002.xlsx-S3-Table_3_116

Genes (5): GPC2, PCCB, DLAT, RBKS, SMG7
Column: IMO2-3-e70121-s002.xlsx-S3-Reactome_stored_metabolism-associated_genes_in_82_pathways_source_from_Zhang_et_al_2022_116

Genes (5): BCHE, HEXA, BCAS2, MAT1A, GAA
Column: IMO2-3-e70121-s002.xlsx-S3-Table_3_117

Genes (5): CHST11, GALT, SRSF11, ACAD8, SCAP
Column: IMO2-3-e70121-s002.xlsx-S3-Reactome_stored_metabolism-associated_genes_in_82_pathways_source_from_Zhang_et_al_2022_117

Genes (5): PGAM1, PIKFYVE, QDPR, PRPF3, ALG3
Column: IMO2-3-e70121-s002.xlsx-S3-Table_3_118

Genes (5): POMC, TDO2, MUC5AC, DSEL, EBNA1BP2
Column: IMO2-3-e70121-s002.xlsx-S3-Reactome_stored_metabolism-associated_genes_in_82_pathways_source_from_Zhang_et_al_2022_118

Genes (5): UBA52, GPD2, B3GALT1, NSUN4, ACMSD
Column: IMO2-3-e70121-s002.xlsx-S3-Table_3_119

Genes (5): FUT9, SYF2, PECR, PSMA8, UGT1A1
Column: IMO2-3-e70121-s002.xlsx-S3-Table_3_120

Genes (5): RPS25, AZIN1, NEU2, POFUT3, ACY1
Column: IMO2-3-e70121-s002.xlsx-S3-Reactome_stored_metabolism-associated_genes_in_82_pathways_source_from_Zhang_et_al_2022_120

Genes (5): FHL2, HPSE2, CARNMT1, CPSF3, UGT1A4
Column: IMO2-3-e70121-s002.xlsx-S3-Table_3_121

Genes (5): ALG11, RPL30, HEATR1, PRKD3, HPSE
Column: IMO2-3-e70121-s002.xlsx-S3-Reactome_stored_metabolism-associated_genes_in_82_pathways_source_from_Zhang_et_al_2022_121

Genes (5): PLEKHA3, SPON1, HPD, CSPG4, SET
Column: IMO2-3-e70121-s002.xlsx-S3-Table_3_122

Genes (5): PC, DHCR24, GLE1, FDX2, PSMD4
Column: IMO2-3-e70121-s002.xlsx-S3-Reactome_stored_metabolism-associated_genes_in_82_pathways_source_from_Zhang_et_al_2022_122

Genes (5): SCP2, FCF1, B4GAT1, ACACA, PSMB4
Column: IMO2-3-e70121-s002.xlsx-S3-Table_3_123

Genes (5): SMNDC1, MECR, ALDH4A1, FUT1, SLC37A4
Column: IMO2-3-e70121-s002.xlsx-S3-Reactome_stored_metabolism-associated_genes_in_82_pathways_source_from_Zhang_et_al_2022_123

Genes (55): ATP6V1G2, TFRC, SLC46A1, FBXL5, FLVCR1, ATP6V1E1, FTL, HMOX1, ATP6V0C, ATP6V1F, HEPH, ATP6AP1, TCIRG1, CAND1, CYBRD1, ATP6V1H, ACO1, ATP6V1E2, ATP6V1C2, ATP6V1B2, UBB, ATP6V0D1, LCN2, GLRX3, ATP6V1A, ATP6V0E1, ATP6V1B1, SLC40A1, STEAP4, TFR2, HMOX2, ATP6V0B, MCOLN1, STEAP3, FTH1, SKP1, RPS27A, ATP6V0E2, ATP6V1D, ATP6V1C1, ABCG2, HFE, SLC22A17, NEDD8, CUL1, ATP6V1G1, CP, UBC, ATP6V0A1, IREB2, UBA52, ATP6V0D2, TF, ATP6V0A2, SLC11A2
Column: IMO2-3-e70121-s002.xlsx-S4-Table_4

Paper: PMC13674391 (part 3 of 3)
